Source: Rummagene, which extracts columns of genes from supplementary tables. Genes are given as human symbols even where the study used another organism, and not in the table's order.

Genes (9): ANXA1, CRY2, DSTYK, FKBP1A, LAMA5, NENF, PTGIR, STK39, TGFA
Column: 41598_2025_3510_MOESM3_ESM.xls-Table_S2-Unnamed_3; 41598_2025_3510_MOESM3_ESM.xls-Table_S3-Table_S3_Results_of_the_three_Mendelian_randomization_methods_in_the_eQTLGen_consortium; 41598_2025_3510_MOESM3_ESM.xls-Table_S4-Table_S4_Results_of_heterogeneity_test_at_the_eQTLGen_consortium; 41598_2025_3510_MOESM3_ESM.xls-Table_S5-Table_S5_Results_of_MR_Egger_intercept_horizontal_pleiotropy_test_at_the_eQTLGen_consortium_level

Genes (5): CRY2, FKBP1A, LAMA5, PTGIR, TGFA
Column: 41598_2025_3510_MOESM3_ESM.xls-Table_S6-Table_S6_Results_of_the_Reverse_Mendelian_randomization

Paper: PMC12125247
